Paper: PMC12553274
Gene lists read by software from the paper's tables and supplementary files (Rummagene). Names were converted to human gene symbols, whatever the organism studied; row order is not kept.

Column: 12916_2025_4418_MOESM2_ESM.docx-0-AIM1
Genes (11): ALK, APC, ARID1A, ARID1B, ARID2, ASXL3, ATG5, ATM, B2M, BCL2, BCL6

Column: 12916_2025_4418_MOESM2_ESM.docx-0-BCOR
Genes (11): BCORL1, BIRC3, BRAF, BTK, CARD11, CCND1, CCND2, CCND3, CD28, CD58, CD79A

Column: 12916_2025_4418_MOESM2_ESM.docx-0-CD79B
Genes (10): CDKN2A, CDKN2B, CHD8, CTLA4, CTNNB1, CXCR4, DDX3X, DNMT3B, DTX1, DUSP22

Column: 12916_2025_4418_MOESM2_ESM.docx-0-EP300
Genes (11): CIITA, CREBBP, EZH2, FAS, FOXO1, FOXO3, FYN, GATA3, GNA13, ID3, IDH2

Column: 12916_2025_4418_MOESM2_ESM.docx-0-IGHD
Genes (11): IGH, IRF4, ITK, ITPKB, JAK1, JAK3, KDM6A, KIR2DL4, KIR3DL2, KIT, KLHL6

Column: 12916_2025_4418_MOESM2_ESM.docx-0-KLRC1
Genes (11): KLRC2, KLRK1, KMT2A, KMT2C, KMT2D, KRAS, MAP2K1, MAP3K14, MEF2B, MET, MFHAS1

Column: 12916_2025_4418_MOESM2_ESM.docx-0-MGA
Genes (11): MTOR, MYC, MYD88, NF1, NOTCH1, NOTCH2, NRAS, PDGFRA, PIK3CA, PIM1, PRDM1

Column: 12916_2025_4418_MOESM2_ESM.docx-0-PTEN
Genes (11): RHOA, SETD2, SF3B1, SGK1, SOCS1, SPEN, SPI1, STAT3, STAT5B, STAT6, STK11

Column: 12916_2025_4418_MOESM2_ESM.docx-0-SYK
Genes (11): TBX21, TCF3, TET2, TNFAIP3, TNFRSF14, TP53, TP63, TP73, TRAF2, TRAF3, TSC1

Column: 12916_2025_4418_MOESM2_ESM.docx-1-ALK
Genes (12): AKT1, AKT2, APC, ARID1A, ARID1B, ARID2, ATM, ATR, B2M, BCL10, BCL2, XPO1

Column: 12916_2025_4418_MOESM2_ESM.docx-1-BCL6
Genes (10): BCOR, BCORL1, BIRC3, BRAF, BTK, CALR, CARD11, CCND1, CCND2, CCND3

Column: 12916_2025_4418_MOESM2_ESM.docx-1-CD58
Genes (11): CD70, CD79A, CD79B, CD83, CDKN1B, CDKN2A, CDKN2B, CDKN2C, CIITA, CREBBP, CTLA4

Column: 12916_2025_4418_MOESM2_ESM.docx-1-CTNNB1
Genes (11): CXCR4, CYLD, DDX3X, DNMT3A, DTX1, EP300, ERBB4, EZH2, FAS, FAT1, FBXO11

Column: 12916_2025_4418_MOESM2_ESM.docx-1-FBXW7
Genes (11): FOXO1, GNA13, HRAS, ID3, IKZF1, INPP5D, IRF4, JAK1, JAK2, JAK3, KDM6A

Column: 12916_2025_4418_MOESM2_ESM.docx-1-KDR
Genes (11): KIT, KLHL6, KMT2A, KMT2C, KMT2D, KRAS, LYN, MALT1, MAP2K1, MAP3K14, MDM2

Column: 12916_2025_4418_MOESM2_ESM.docx-1-MED12
Genes (11): MEF2B, MTOR, MYC, MYD88, NF1, NFKB1, NFKB2, NFKBIA, NFKBIE, NOTCH1, NOTCH2

Column: 12916_2025_4418_MOESM2_ESM.docx-1-NRAS
Genes (11): NSD2, PAX5, PDCD1LG2, PIK3CA, PIK3CD, PIK3R1, PIM1, PLCG2, POT1, PRDM1, PTEN

Column: 12916_2025_4418_MOESM2_ESM.docx-1-PTPN6
Genes (11): PTPRD, RB1, ROS1, SETD2, SF3B1, SGK1, SMARCA4, SOCS1, SPEN, STAT3, STAT6

Column: 12916_2025_4418_MOESM2_ESM.docx-1-SYK
Genes (11): TBL1XR1, TCF3, TET2, TNFAIP3, TNFRSF14, TP53, TP63, TP73, TRAF2, TRAF3, TRAF5
